Paper: PMC5297123
Source: Rummagene, which extracts columns of genes from supplementary tables. Genes are given as human symbols even where the study used another organism, and not in the table's order.

Column: 13287_2017_485_MOESM7_ESM.xls-sheet-Additional_file_7_Table_S7_The_92_core_genes_enriched_by_signal-net_during_osteogenic_differentiation_of_BMSCs
Genes (92): ARNT2, BDKRB1, BDKRB2, CCNB1, CCNB2, CDC25A, CDC25C, CDC45, CDK1, COL11A1, COL1A1, COL1A2, COL3A1, COL4A1, COL5A2, COMP, DBF4, DCN, EDNRB, EGFR, EGLN1, EPAS1, EZR, FAS, FGF5, FGF7, FLNC, GNA14, HTR2A, HTR2B, IBSP, ICAM1, IFNA1, IFNGR1, IL1R1, IL7, IL7R, IRAG1, IRAK3, IRS1, IRS2, ITGA11, ITGA2, ITGA3, ITGA4, ITGA6, ITGAV, ITGB3, ITGB8, ITPR1, JAK2, KDR, LAMA2, MCM3, MCM4, MCM5, MCM6, MCM7, MET, NEDD4L, NRP1, NTSR1, PDGFD, PDGFRA, PDGFRB, PIM1, PLK1, PRKAA2, PRKCA, PRKCD, PTGFR, PTPN1, SDC4, SEMA3A, SEMA3C, SEMA3E, SH3KBP1, SLC2A1, SMURF2, STAT2, STAT4, TGFB2, TGFBR1, THBS2, THBS3, TNC, TNFRSF10D, TNFRSF11B, TNFSF10, TRAF6, VCAM1, VEGFA

Column: 13287_2017_485_MOESM5_ESM.xls-sheet-Unnamed_2
Genes (320): A2M, ABCA13, ABCA5, ABCA6, ABCA9, ABCC4, ABCC9, ABCD2, ACSL1, ADRB2, AK4, AK5, AKR1C1, AKR1C2, AKR1C3, ALDH1A3, APPL1, ARNT2, ATP2B4, AURKA, BDKRB1, BDKRB2, BIRC3, BIRC5, BLM, BMP4, BRCA1, BRCA2, BUB1, C1R, C1S, C3, C5, C7, CALCRL, CCL2, CCL20, CCL5, CCL7, CCNA2, CCNB1, CCNB2, CCNE2, CD14, CD38, CDC20, CDC25A, CDC25C, CDC45, CDC6, CDK1, CFB, CFI, CH25H, CHRNA1, CLCA2, CLDN1, CMAS, CNTNAP1, COL11A1, COL1A1, COL1A2, COL3A1, COL4A1, COL5A2, COMP, CSF1, CTSK, CTSS, CX3CL1, CXCL1, CXCL10, CXCL12, CXCL5, CXCL6, CXCL8, CYFIP2, CYP1B1, CYP27A1, CYP7B1, DAPK1, DAPK2, DARS1, DARS2, DBF4, DCC, DCK, DCN, DHX58, DIAPH3, DTYMK, DUSP4, DUSP5, DUSP6, EDNRB, EGFR, EGLN1, EIF4EBP1, ENO2, EPAS1, EPHA3, ERO1A, EXO1, EXOSC2, EXOSC9, EZR, FABP3, FADS2, FARSB, FAS, FBXO5, FGF5, FGF7, FLNC, FOXO1, FST, GGT5, GK, GLI3, GNA14, GNPNAT1, GPI, GPX3, GPX7, GRIK2, GTSE1, GYS1, H2AC11, H2AC21, H2AC4, H2AC7, H2AX, H2AZ1, H2BC14, H2BC3, H3C13, H3C7, HERC3, HERC4, HHIP, HK2, HLA-DQB1, HMMR, HPRT1, HSD11B1, HTR2A, HTR2B, IARS2, IBSP, ICAM1, IDO1, IFIH1, IFNA1, IFNE, IFNGR1, IL18, IL1R1, IL6, IL7, IL7R, IQGAP3, IRAK3, IRS1, IRS2, ITGA11, ITGA2, ITGA3, ITGA4, ITGA6, ITGAV, ITGB3, ITGB8, ITPR1, JAK2, KDR, KYNU, LAMA2, LBP, LIMK2, LSM3, MAD2L1, MAP3K8, MC4R, MCM3, MCM4, MCM5, MCM6, MCM7, MET, MMP1, MPHOSPH6, MRC2, MSH2, NCAM2, NEDD4L, NFKBIA, NNMT, NRCAM, NRP1, NT5E, NTSR1, ODC1, OR10G8, OR10G9, OR11H4, OR13F1, OR2D2, OR4C12, OR4C13, OR4F16, OR4F17, OR4F5, OR51F1, OR51F2, OR51S1, OR5A2, OR6V1, P2RX4, PAICS, PAK1, PAK6, PDGFD, PDGFRA, PDGFRB, PF4V1, PFKFB3, PFKFB4, PFKP, PGAM4, PGK1, PIM1, PLA2R1, PLAU, PLK1, PLTP, PLXNA2, PLXNC1, PNP, POLA1, POLA2, POLE2, POLR3G, PPARGC1A, PPAT, PPP2R5D, PRIM1, PRKAA2, PRKAR2A, PRKCA, PRKG2, PROS1, PTGES, PTGFR, PTGIS, PTGS2, PTPN1, PTTG1, QPRT, RAD54L, RASA1, RBL1, RDX, RFC3, RFC4, RNASEH2A, RO60, RRM1, RRM2, RUNX1T1, SCARB1, SDC4, SEC61G, SEMA3A, SEMA3C, SEMA3E, SEMA7A, SERPINB9, SERPING1, SGK1, SGO1, SLC25A5, SLC2A1, SLC8A1, SLIT3, SLK, SMC3, SMS, SMURF2, SNRPD1, STAT2, STAT4, STMN1, TARS1, TDO2, TGFB2, TGFBR1, THBS2, THBS3, THRB, TIAM1, TJP2, TK1, TLR2, TLR3, TLR4, TNC, TNFAIP3, TNFRSF11B, TNFSF10, TNFSF13B, TRAF6, TTK, TYMS, UBA6, UNC5C, VCAM1, VCAN, VDAC3, VEGFA, XRCC2

Column: 13287_2017_485_MOESM1_ESM.xls-Differential_mRNAs-Additional_file_1_Table_S1_The_differentially_expressed_mRNAs_during_osteogenic_differentiation_of_BMSCs
Genes (1158): A2M, ABCA13, ABCA5, ABCA6, ABCA9, ABCC4, ABCC9, ABCD2, ABHD17C, ABHD4, ACSL1, ACTA2, ACTBL2, ACTG2, ACTR3C, ADA, ADAM19, ADAMDEC1, ADAMTS2, ADAMTS5, ADAMTS9, ADARB1, ADGRL4, ADH1C, ADRB2, AEBP1, AFF3, AFG2B, AGMO, AGPAT5, AHI1, AHNAK2, AK4, AK5, AKAP12, AKR1B1, AKR1C1, AKR1C2, AKR1C3, ALDH1A3, ALG10, ALPL, ALX1, ALYREF, AMPH, ANGPT1, ANGPT2, ANGPTL1, ANGPTL2, ANGPTL4, ANKRD1, ANLN, ANO3, ANP32A, ANP32B, ANP32E, ANTXR1, APCDD1, APOB, APOBEC3B, APOD, APPL1, ARHGAP11A, ARHGAP11B, ARHGAP28, ARHGAP29, ARHGEF33, ARHGEF35, ARMC9, ARNT2, ARRDC3, ASNS, ASPM, ASPN, ASS1, ATAD2, ATP2B4, ATP8B1, AURKA, AURKB, AXL, B3GALT1, B4GALT5, BARD1, BCL6, BDKRB1, BDKRB2, BEST1, BICC1, BIRC3, BIRC5, BLM, BMAL2, BMP1, BMP4, BMPER, BNIP3, BRCA1, BRCA2, BRIP1, BST2, BTN3A1, BTN3A2, BTN3A3, BUB1, BZW2, C18orf54, C1QTNF1, C1R, C1RL, C1S, C1orf198, C2orf69, C3, C5, C5orf34, C7, C9orf40, CA9, CACHD1, CALCRL, CAMK2N1, CCDC15, CCDC167, CCDC170, CCDC190, CCDC34, CCDC54, CCDC85B, CCL2, CCL20, CCL28, CCL5, CCL7, CCN2, CCN4, CCNA2, CCNB1, CCNB2, CCNE2, CCT4, CCT5, CCT6A, CD14, CD302, CD38, CDC20, CDC25A, CDC25C, CDC45, CDC6, CDCA2, CDCA7, CDCA8, CDCP1, CDH11, CDK1, CDK15, CDKN3, CEMIP, CENPE, CENPF, CENPI, CENPK, CENPN, CENPQ, CENPU, CEP128, CEP250, CEP41, CEP55, CFAP263, CFB, CFHR1, CFI, CGNL1, CH25H, CHAC2, CHAF1B, CHD1L, CHI3L1, CHI3L2, CHML, CHRNA1, CHRNA5, CIART, CIDEC, CILK1, CIP2A, CIT, CKAP2, CKAP2L, CKAP5, CKS2, CLCA2, CLDN1, CLN6, CLSPN, CLTCL1, CLU, CMAS, CMKLR1, CMPK2, CNN1, CNTNAP1, COL10A1, COL11A1, COL12A1, COL14A1, COL1A1, COL1A2, COL3A1, COL4A1, COL5A2, COL8A1, COL8A2, COMP, CORIN, CPA4, CPEB2, CPNE7, CPSF2, CREB3L2, CRISPLD1, CRYAB, CRYBG3, CSE1L, CSF1, CSPG4, CTHRC1, CTSK, CTSO, CTSS, CX3CL1, CXCL1, CXCL10, CXCL12, CXCL5, CXCL6, CXCL8, CYBRD1, CYFIP2, CYP1B1, CYP27A1, CYP7B1, DAAM2, DACT1, DAPK1, DAPK2, DARS1, DARS2, DBF4, DCBLD2, DCC, DCK, DCN, DDIAS, DDX10, DDX41, DDX50, DDX60, DDX60L, DEFB108B, DENND2B, DEPDC1, DEPDC1B, DEPTOR, DHCR7, DHFR, DHX58, DIAPH3, DIO2, DIRAS3, DLGAP5, DNAH14, DNAJB9, DNAJC12, DNMBP, DPP4, DPT, DRAM1, DRAP1, DRP2, DSE, DTL, DTYMK, DUS2, DUSP18, DUSP4, DUSP5, DUSP6, E2F7, ECM2, ECT2, EDIL3, EDNRB, EEF1E1, EFEMP1, EFHC2, EGFR, EGLN1, EHF, EIF1AX, EIF4EBP1, EIF5B, EIF6, ELOVL3, ENC1, ENO2, ENOPH1, ENPP2, ENPP5, ENTPD3, EPAS1, EPGN, EPHA3, EPSTI1, EPYC, ERI2, ERO1A, ESCO2, EXO1, EXOSC2, EXOSC9, EYA1, EZH2, EZR, FABP3, FADS2, FADS3, FAM111B, FAM162A, FAM167A, FAM171B, FAM20A, FAM216A, FANCB, FANCD2, FANCI, FAP, FAR2, FARSB, FAS, FASTKD2, FAXDC2, FBL, FBLN1, FBLN2, FBLN5, FBN2, FBXO32, FBXO5, FGD4, FGF5, FGF7, FHOD1, FIBIN, FILIP1, FILIP1L, FKBP4, FLNC, FLRT2, FMO3, FMO4, FMOD, FNDC1, FOSL1, FOXC2, FOXM1, FOXO1, FOXP2, FRY, FRYL, FRZB, FST, G2E3, GABARAPL1, GAS1, GAS2L3, GAS6, GASK1B, GATA6, GBP1, GBP7, GCH1, GCLC, GDF15, GFRA1, GGT5, GINS1, GINS2, GINS4, GJD4, GK, GLE1, GLI3, GLIS3, GLS, GMDS, GNA14, GNPNAT1, GOPC, GPC4, GPC6, GPCPD1, GPI, GPN1, GPR45, GPRC5A, GPSM2, GPX3, GPX7, GRAMD1C, GRAMD2B, GRIA1, GRIK2, GRPEL1, GSDMC, GSTCD, GTF2E1, GTF3C3, GTSE1, GYS1, H1-4, H1-5, H2AC11, H2AC21, H2AC4, H2AC6, H2AC7, H2AX, H2AZ1, H2BC14, H2BC3, H3C13, H3C7, H4C14, HAPLN1, HASPIN, HAUS2, HAUS6, HCAR1, HEATR3, HEG1, HELLS, HEPH, HERC3, HERC4, HERC6, HHIP, HILPDA, HJURP, HK2, HLA-DQB1, HLTF, HMCN1, HMGA1, HMGA2, HMGB2, HMGCS1, HMGN2, HMMR, HNMT, HNRNPM, HP, HPCAL1, HPRT1, HS3ST3A1, HSD11B1, HSD17B2, HTR2A, HTR2B, IARS2, IBSP, ICAM1, ID1, IDO1, IFI30, IFI35, IFI44, IFI44L, IFI6, IFIH1, IFIT1, IFIT2, IFIT3, IFITM1, IFNA1, IFNE, IFNGR1, IGF2BP3, IGFBP6, IL18, IL1R1, IL31RA, IL32, IL34, IL6, IL7, IL7R, INTS13, IPMK, IPO11, IQGAP3, IRAG1, IRAK3, IRS1, IRS2, ISLR, ISM1, ITGA11, ITGA2, ITGA3, ITGA4, ITGA6, ITGAV, ITGB3, ITGB3BP, ITGB8, ITPR1, JAG1, JAK2, JAKMIP2, JCHAIN, JPT1, JUNB, KANSL1L, KCND2, KCNE4, KCNJ15, KCNJ8, KCNMB4, KCNN4, KCNT2, KDM3A, KDR, KIAA0586, KIAA1217, KIAA1549L, KIF11, KIF14, KIF15, KIF18A, KIF18B, KIF20A, KIF20B, KIF23, KIF26B, KIF2C, KIF4B, KLF5, KLHL24, KLHL38, KLHL4, KLRC3, KNL1, KNTC1, KPNA2, KRT19, KRT34, KRTAP1-1, KRTAP1-3, KRTAP1-5, KRTAP20-1, KRTAP21-1, KRTAP24-1, KYNU, LAMA2, LAYN, LBH, LBP, LCOR, LEPROT, LIMD1, LIMK2, LMCD1, LMNB1, LMOD1, LNPK, LOXL4, LPXN, LRIG3, LRMDA, LRRC58, LRRN3, LRRTM2, LSM3, LSS, LTBP2, LUM, LURAP1L, LY6K, MAD2L1, MAF, MAN1A1, MAN1C1, MAP2, MAP3K8, MAP6D1, MAS1L, MASTL, MATN3, MBOAT1, MC4R, MCC, MCM10, MCM3, MCM4, MCM5, MCM6, MCM7, MCM8, MCTP2, ME2, MEDAG, MEGF10, MELK, MELTF, MET, METAP1, MFAP4, MFAP5, MFGE8, MFSD2A, MGME1, MGP, MIER2, MKI67, MKX, MLPH, MMP1, MMP13, MMP16, MMP3, MMP7, MMP8, MMS22L, MND1, MOK, MOXD1, MPHOSPH6, MPP4, MPP7, MRC2, MRPL1, MRPL39, MRPL58, MRPS23, MSH2, MTBP, MTERF3, MTFR2, MTMR12, MUC1, MUSK, MX1, MX2, MXRA5, MYBL1, MYBL2, MYO10, MYO1D, MYO9A, MYPN, MZT1, NAA15, NAB1, NAE1, NAT10, NAV1, NCAM2, NCAPD2, NCAPD3, NCAPG, NCAPG2, NCAPH, NCBP1, NDC1, NDC80, NDP, NDUFAB1, NDUFAF1, NEDD4L, NEDD9, NEIL3, NEK2, NEMP1, NETO2, NFIB, NFKBIA, NFKBIZ, NHLRC3, NIBAN1, NID1, NID2, NIPAL2, NLN, NMT2, NNMT, NOC3L, NOL10, NOP58, NPR3, NPTX1, NQO1, NR2F1, NR2F2, NRCAM, NRIP1, NRIP3, NRP1, NRP2, NSD2, NT5DC3, NT5E, NTSR1, NUAK1, NUCLEOLIN, NUDT15, NUF2, NUP107, NUP155, NUP205, NUP35, NUP43, NUP58, NUPR1, NUSAP1, OAS1, OAS2, OAS3, OASL, ODC1, OIP5, OLFML2B, OLFML3, OMD, OPA1, OPTN, OR10G8, OR10G9, OR11H12, OR11H4, OR13F1, OR2D2, OR4C12, OR4C13, OR4F16, OR4F17, OR4F29, OR4F5, OR51F1, OR51S1, ORC6, OSBPL6, OSR1, OTUD6B, P2RX4, P3H2, P4HA1, PA2G4, PAICS, PAK1, PAK6, PALLD, PAPPA, PARD3B, PARP12, PARP14, PARP9, PARPBP, PBK, PCDH10, PCDH18, PCDHB5, PDE12, PDE3A, PDGFD, PDGFRA, PDGFRB, PDGFRL, PDK1, PDPN, PDZRN3, PELO, PF4V1, PFKFB3, PFKFB4, PFKP, PGAM4, PGAM5, PGK1, PHGDH, PIEZO2, PIGV, PIM1, PITPNC1, PKIA, PLA2R1, PLAAT4, PLAC8, PLAU, PLEKHH2, PLGLB1, PLK1, PLK4, PLSCR1, PLSCR4, PLTP, PLXDC2, PLXNA2, PLXNA4, PLXNC1, PLXND1, PNP, PODN, PODNL1, POLA1, POLA2, POLE2, POLQ, POLR3G, POPDC1, PORCN, POSTN, PPARGC1A, PPAT, PPP2R5D, PRC1, PRDM1, PRG4, PRIM1, PRKAA2, PRKAR2A, PRKCA, PRKCD, PRKD1, PRKG2, PRKRA, PROS1, PRR11, PRR13, PRR15, PSAT1, PTCHD4, PTGES, PTGFR, PTGIS, PTGS2, PTPN1, PTPRE, PTPRJ, PTTG1, PTX3, PURG, PUS7, PUS7L, QPRT, RAB38, RAB3B, RACGAP1, RAD18, RAD51AP1, RAD54L, RALGPS2, RANBP3L, RANBP6, RARRES1, RASA1, RASD1, RASGRF2, RBL1, RBP4, RCOR1, RDX, RECK, REEP4, REPS1, REPS2, RERG, RFC3, RFC4, RFLNA, RFTN2, RFX8, RGMB, RGS17, RGS18, RGS2, RHOJ, RLF, RNASEH2A, RNF138, RNF144B, RNF150, RNF175, RO60, ROR2, RORB, ROS1, RPF2, RPL9, RRM1, RRM2, RRP15, RSAD2, RSPO3, RUMY2, RUMY4, RUNX1T1, S1PR3, SAA1, SAA2, SACK1D, SACS, SAMD9, SAMD9L, SAMHD1, SAMTOR, SASS6, SAT1, SCARB1, SCML1, SCN9A, SCPEP1, SCYL3, SDC4, SEC14L2, SEC61G, SEL1L3, SELENBP1, SELENOP, SEMA3A, SEMA3C, SEMA3E, SEMA7A, SERPINB2, SERPINB7, SERPINB9, SERPING1, SERTAD4, SFRP2, SFRP4, SGK1, SGO1, SGO2, SH2B3, SH2D4A, SH3KBP1, SHCBP1, SHISA2, SIX1, SKA1, SKA3, SKIL, SLC11A2, SLC14A1, SLC15A3, SLC16A4, SLC16A6, SLC18B1, SLC19A2, SLC19A3, SLC1A3, SLC22A15, SLC22A4, SLC25A27, SLC25A28, SLC25A5, SLC2A1, SLC30A9, SLC37A2, SLC38A4, SLC38A5, SLC39A10, SLC39A14, SLC39A8, SLC40A1, SLC43A2, SLC46A3, SLC4A4, SLC4A8, SLC6A15, SLC7A2, SLC7A5, SLC7A7, SLC7A8, SLC8A1, SLC9A9, SLF2, SLIT3, SLK, SLPI, SMC2, SMC3, SMC4, SMS, SMURF2, SNRK, SNRPA, SNRPD1, SNTB1, SOBP, SOD2, SORT1, SOWAHC, SOX11, SOX4, SPA17, SPAG5, SPC24, SPC25, SPDL1, SPOCK1, SPON1, SPRED1, SPRY2, SSPN, ST3GAL6, ST6GAL1, ST8SIA4, STAT2, STAT4, STC1, STEAP4, STIL, STIP1, STK38L, STMN1, STON2, SULF1, SULF2, SUPT16H, SUSD2, SUSD6, SVEP1, SVIP, TACC3, TAF9B, TARS1, TAS2R10, TBC1D4, TBX3, TCAF2, TCF19, TCP1, TDO2, TDP1, TES, TEX9, TFPI2, TGFB2, TGFBR1, THBD, THBS2, THBS3, THRB, TIAM1, TICRR, TIMP3, TIMP4, TIPARP, TIPIN, TJP2, TK1, TLR2, TLR3, TLR4, TM4SF20, TMCC3, TMEM119, TMEM140, TMEM154, TMEM156, TMEM35A, TMPO, TMT1A, TMT1B, TMTC2, TNC, TNFAIP3, TNFAIP6, TNFAIP8, TNFRSF10D, TNFRSF11B, TNFSF10, TNFSF13B, TNS3, TOMM34, TOP1, TOP2A, TOP2B, TOPBP1, TP53INP2, TPCN1, TPD52L1, TPX2, TRAF6, TRANK1, TRHDE, TRIM22, TRIP13, TRMT10C, TRPA1, TSPAN18, TSPAN7, TTF2, TTK, TUBGCP5, TXNIP, TYMS, UBA6, UBA7, UBASH3B, UBE2T, UHRF2, UNC5C, USP1, USP13, USP17L3, USP18, USP53, USP54, USP7, VASN, VCAM1, VCAN, VDAC3, VDR, VEGFA, VIT, VLDLR, VRK1, VWA5A, WASF3, WDFY2, WDHD1, WDR76, WNK1, WTAP, XAF1, XPO4, XRCC2, XTBD1, YPEL2, ZC3H12A, ZC3H12C, ZMYND8, ZNF106, ZNF429, ZNF470, ZNF730, ZNF770, ZPR1, ZSWIM6, ZW10, ZWILCH, ZWINT
